Paper: PMC12864183
Gene lists read by software from the paper's tables and supplementary files (Rummagene). Names were converted to human gene symbols, whatever the organism studied; row order is not kept.

Column: AGE-57-0.nxml-TABLE_1-Unnamed_0
Genes (5): G6PD, MDH2, PITX1, SIRPA, UCN3

Column: AGE-57-0.nxml-TABLE_2-Gene
Genes (6): COL21A1, HMGCLL1, LRRC1, PRIM2, TRERF1, UBR2
